Paper: PMC12296675
Gene lists read by software from the paper's tables and supplementary files (Rummagene). Names were converted to human gene symbols, whatever the organism studied; row order is not kept.

Column: 13395_2025_391_MOESM1_ESM.docx-0-Unnamed_0
Genes (8): MAFA, TBP, MAF, MYH4, MYH1, MYH7, MAFB, MYH2
